Source: Rummagene, which extracts columns of genes from supplementary tables. Genes are given as human symbols even where the study used another organism, and not in the table's order.

Genes (36): PTGS2 PPARG STAT5B PLA2G6 BAX NLRP3 CXCL2 BCL6 NFKBIA DUSP6 CCL2 NOTCH1 CD36 CFD CDH5 MAPK3 JAK2 SAA1 CSF3R TNFRSF1A CCL14 ICAM2 CCL21 CD46 PRKCD DOCK9 S100B ITGB4 BCL2 ANXA1 C6 EGR1 FOS EP300 IL18RAP MCAM
Column: 41598_2024_61860_MOESM1_ESM.pdf-3-Gene

Genes (13): CCR5 NEFL FCGR1A PBK BIRC5 FN1 CXCL10 NUP107 GZMA CD8A TTK CDK1 IDO1
Column: 41598_2024_61860_MOESM1_ESM.pdf-4-ISG15

Paper: PMC11099179
